Paper: PMC9118622
Source: Rummagene, which extracts columns of genes from supplementary tables. Genes are given as human symbols even where the study used another organism, and not in the table's order.

Column: 13046_2022_2384_MOESM2_ESM.xlsx-Table_S2-Unnamed_1
Caption: from cells using Trizol Reagent (Thermo Fisher Scientific), according to the manufacturer’s instructions and **1**  Additional file 2
Genes (943): PRKG2, TMPRSS2, DCUN1D1, NAP1L3, BRDT, SAMD5, DNAI4, TMC1, TECPR2, NREP, MT1G, CHST15, NRIP1, TERF1, KREMEN2, CARNMT1, GLRX5, BMPR2, MLX, ATXN7L3B, SYTL2, CERS2, SHPK, THBS4, RMND5A, PPP1R15B, JAK2, ADA, LMBRD1, CLN6, DNM1, SMURF2, CAVIN1, GINM1, HYAL1, STON1, GLO1, PRLR, DENND1B, MFSD6, TRAPPC6A, CAMK1, SSH1, SLC16A7, AIG1, TNFSF15, AGR2, OR51E1, UBE2N, CABLES2, E2F5, RALGPS2, GAN, GRHL3, ALB, SAMD10, ABCG1, SLC7A6, FBXO25, MAL2, SLC20A1, KNG1, FAM110B, TARBP1, DISP2, TVP23B, ABL2, YIPF6, DTD2, TNFRSF1B, MAPK10, CENPN, ANO6, NPAS2, TRIP10, BRME1, RAB39B, PDE7A, RPP14, RARB, MYH15, CEL, ZYX, SP110, SMARCE1, DDR1, GAS6, TTR, DEFB132, KCNG1, PGC, C1orf21, RIMOC1, SLC17A4, SLC22A31, RNF223, PLXDC1, TMEM63C, TMEM163, SHC2, SCAMP2, NECAP2, DDX53, CXADR, CPOX, LHX2, TMPRSS6, SLC7A11, SGTB, TWF1, TOM1L1, DHX9, PIGU, ABCA12, GABRB3, MAPK6, LINGO3, NTN5, RHOBTB3, ARHGAP45, LHPP, PDE2A, ZNF117, CXCL16, MAPRE3, ADPGK, RFLNB, MAP1A, IKZF2, PABPC5, SLC4A4, CSGALNACT2, TMEM140, SORBS2, B3GNT9, MAB21L4, CDK5R1, DAZAP2, PTPRJ, TM2D1, CNKSR2, CDK17, MICA, TOB1, NPTX2, HES1, RET, RAMAC, PIK3CB, ELMOD2, KRT80, ZMAT1, TFAP2A, CFAP69, ZNF467, COQ10B, VIM, PHTF2, TTL, KCNN2, MCCC2, CYRIA, ST3GAL1, RLN1, HMGCS2, NRG4, EPS8L1, EEF2K, ERV3-1, GCHFR, MAP3K5, HEG1, PRRG1, NRCAM, FOXN4, OCLN, NKPD1, SCNN1A, ENC1, LAMA1, PANX2, ITGAV, DIO1, PYGL, MAP1B, CDYL2, TNFRSF14, RAB27A, BLZF1, GPR107, DIPK1A, CATSPERG, VLDLR, SCPEP1, CNN2, TMEM9B, TMEM45B, ACACA, TSPAN10, HABP4, MSANTD4, UMODL1, HOOK1, TLCD3B, KBTBD8, TMEM205, CREB5, POU2F3, CCDC62, LRRC63, KDM4B, CPD, CYP2E1, TMEM250, PHF19, KDELR3, IGF2BP3, TMCC1, HENMT1, MTX3, RYR2, GABARAP, AMOTL1, CTSO, F8, MPZL3, CFL1, ATP8A1, BMP8B, USO1, RBM47, DYRK1B, SLC1A3, TNKS2, PLXNB2, ADGRB1, ENTREP3, AMACR, EFCAB6, MAOA, CBLN2, CYB5R1, MAP3K14, CCDC47, ELK4, WBP1, SEC63, EGLN2, TBX19, PHLDB2, TBL1Y, RB1CC1, PEAK1, GNG5, OASL, BMP6, SLC16A3, RTN4RL1, ARHGAP4, SLC6A11, C1QTNF6, PLCE1, GPT, TMEM145, HIGD2A, SPATA33, ACKR3, CLDN12, LRRTM4, SDC4, SOCS2, UBA6, DNALI1, DPP4, SLC38A4, FAM227B, MT1F, HMGN5, HSPA1A, EPHA2, THYN1, DSTYK, EPDR1, HMOX1, FAM174B, NEK4, PLIN2, MAPK4, FHL2, PCMTD1, DIPK2B, PDIA2, MAST1, SEL1L, ZMYND10, WIPI1, STX19, PLA2G4E, GLI3, PRKCA, LTBP3, CFAP44, CNFN, HMGB3, PCDH11Y, ADGRG6, TMEM181, PPARA, H2BC7, CADM2, GNG4, DHX58, BRI3BP, MTCL1, NR5A2, SCNN1G, OR5B2, CCL5, SAMD9L, DSE, ATG4A, SLC35B4, TMEM106B, PPIF, CBX4, CHMP3, EBP, SLC25A48, RPAP1, SEMA3F, VSIG10L, VEPH1, WNT9A, TLN2, MID1, IQCN, SNX10, UGT2B11, CKMT2, PCLO, SYCE2, LCA5L, ARL5B, DSEL, TMCC3, MCRIP1, WTAP, DCTPP1, BACE1, LPO, ELF5, EPPK1, ID2, PLPP3, RGS5, H2AC8, ATP9A, CHST10, CNIH3, ZNF629, MAML2, ZNF503, LCOR, ASAH2, TACSTD2, RDH12, PHLPP2, HS3ST1, SLC11A2, EGR1, RTL8A, CA12, MGAT4B, TSPAN5, VASH1, COMMD10, ADH1C, ETFBKMT, TSPYL2, SGK1, LRRC49, IGF2R, CPSF3, CAMK2N1, PHETA1, BIK, TMEM33, IDO1, COL5A2, GDPD1, ARHGAP6, PPP1CB, IKZF4, ADH1B, ADD3, MOB1B, TLR5, CDC50A, PLEKHB2, SLC13A3, OSTM1, SLC66A3, PRAC2, PTPN14, PPP1R14C, MANF, CANX, NUFIP2, NAGA, TRPM8, C2orf15, ZP3, IFNB1, HFE, FBXO36, ASAH1, MAP1LC3A, CROT, IGSF5, LRRIQ1, MYLK, ACSF2, FAM117A, FBXL7, SDC1, TINAGL1, POLR2J3, WASHC4, TMEM63B, TAFA2, ARAP2, PEG3, POU4F1, ADAM7, MYO1B, HSF2BP, PREX2, MOSPD2, PLEKHG6, DCHS1, ABCB5, TUBB4A, CLDND2, CAP2, PCLAF, SLC24A3, SPRY4, PTPRF, TBX15, MANEA, NPTXR, FBXL20, MAJIN, CALU, CHRNA2, DGKH, ADGRV1, ELAVL2, CDK19, MFAP3L, RASSF8, NCEH1, TMEM68, KCNJ14, MYO1C, MOB1A, BTBD2, ISCU, CLUL1, GPR155, RNF157, DUSP28, PRSS27, BARD1, BROX, CRYM, SDF4, ENOX1, AAK1, UGT2B17, FNDC3A, KCNS3, ASPH, GPRC5B, PPIL6, SYNGR3, C9orf43, AGBL3, CCDC159, OCIAD1, HOMER2, FAM184B, C2CD2L, ZNF713, ZMYND12, CASTOR2, YPEL2, MME, OTUD3, ARPP19, UNC5A, TSPAN1, TP53INP1, ZPLD1, ENTPD7, FGL1, EML2, MYBPC1, SLC6A6, HK1, C10orf143, C6orf52, FBLIM1, PPP3CA, NPTX1, PLCB4, YAP1, TRIAP1, CNOT7, EFNA3, HSPB8, GPR137C, TTN, SLC36A1, LMLN, SECISBP2L, ENTPD3, IGF1, CAPZA1, KCND2, BRCA2, SLC2A9, GPR176, CCDC141, F8A1, EIF3I, SLCO4A1, BIRC3, MROH6, PPARGC1A, AGT, EPHX1, ASPRV1, ACADL, INPP4B, ERO1B, SCARA3, TMEM50B, PGAP6, AMOT, NWD1, CCDC81, SLC16A6, XPR1, SNX32, BMX, SGPL1, NFATC2, AKAP3, LEF1, RNF149, ALDH4A1, NLGN1, ITGA10, B4GALNT1, ZNF431, TIMP2, SLC39A10, LDLRAD4, ZBTB34, TMEM38B, KLK2, SLC15A3, REEP5, TUT4, GALNTL6, HBEGF, CLDN9, MARK4, CCDC146, SRR, TRAF5, RNF32, PWWP3B, SULF2, EHHADH, APMAP, CDC26, TFF1, SERINC3, CCPG1, CNTD1, DPY19L4, PACC1, STC1, ALOXE3, TUSC2, UBQLN4, PCDH1, CNBD2, ACAA2, PEBP4, C1orf226, ADCY9, KANSL1L, KLK3, DST, SLC30A10, LAT2, CYP7A1, APH1B, ANXA9, ZNG1E, TGOLN2, ARHGAP28, SLC7A8, IMPG1, RAB3A, ZNF251, DNAH6, SLC43A2, CYP2U1, GNAO1, HYDIN, GDF15, SLC35E4, DMGDH, ZNF711, CUX2, ZBTB47, EIF2S2, TNFRSF10D, GPR158, LAMA5, DPYSL2, PDIA6, PLCD1, PROB1, ENTREP2, THRSP, CD2AP, PGM2L1, KDM5B, SPAG17, HSPA1B, ABCB11, IGFBP3, SPTLC2, FBXO32, SLC12A7, CYP39A1, AIDA, LSM11, ACER2, CYP11A1, RDH11, TNFRSF10A, MAP2, GPR146, RBM24, STEAP2, KRT19, CRYAB, IFI44L, TNFSF10, FCGBP, GFM1, CCNB3, ZCWPW1, OPRK1, REEP3, DHRS3, TBCEL, RAP1A, CYP3A43, PRKAA2, EIF3B, ADORA1, MTSS1, NAALADL2, NUTM2D, DENND5B, PSTPIP2, WLS, FOSL2, RGS11, UGT2B15, ERLEC1, H1-2, CEP19, FN1, ELOVL2, LNP1, GLYCTK, MCTP2, TBC1D22A, CCNYL1, WFS1, PELI2, HLA-DMA, GRM2, HIP1, DCAKD, RNF128, ADAT1, STBD1, KANK3, FAS, ALS2CL, ADIPOR1, IFNAR1, TMEM87B, ABTB1, DIO3, ARG1, MAT1A, STK38L, GSTO2, APLP1, KIFAP3, MYO5A, DOCK8, AQP3, KLC3, PROCR, ARHGAP29, POGLUT2, TMEM245, LPXN, PDE4D, FGFR3, ABHD3, TRIM46, C16orf96, VASN, PPM1E, PTPRG, ZNF827, SWSAP1, TRIM54, ABCA2, GNG7, SLC31A2, PRSS23, PLXNB3, HS6ST2, C2orf92, FICD, NAA20, CYB561D1, OAT, PCDHGA8, TRIM45, CERS1, KDM4D, APBA1, TNFRSF11A, VMAC, C19orf73, VPS13C, CITED2, MYO1D, MISP, SLC51A, LYN, RIMS3, DRAM1, KIF13B, DNAH9, PRPH, WNT10B, OR51E2, PIGX, ZBED8, COQ8A, MAP2K6, ATP2A2, DCAF11, NPC1, SLC34A3, LTN1, POLDIP2, SEMA3C, APCDD1, ASIC1, TGFBR1, CNGB3, FAM120C, SI, H2AC15, TMEM51, IL1RN, NEK1, LDLR, POMT1, ERO1A, CMTM7, ARRDC4, ANKRD52, CCND1, DUSP6, B4GALT6, PEX19, C5, GC, LIFR, AEBP2, SIPA1L2, CD9, RGS1, LTF, PLPP1, COL3A1, SLC4A7, NUAK1, PRKAA1, CAPS2, CTNNA2, SLIT1, UST, DEGS1, SCARB2, STARD13, OTULINL, PPP1R9A, DIRAS1, JAZF1, COLEC12, SCUBE1, TRAM1, TENM2, HSPA5, KRT6C, CDKN1A, H2BC4, NIPAL3, NEFL, CYP2S1, DUS4L-BCAP29, PSMD10, CHML, SPTSSA, TET1, LRP10, SMPD1, ATP6V1D, H4C5, ABCG2, CHAC1, LIN7B, PARP6, ORAI1, UGT2B10, LRRC36, TMED2, ARHGEF10, LPCAT3, BBOF1, ESPN, FKBP1A, CRIM1, IL36RN, SMIM10L2A, NXPH4, ASAP3, TMEM266, TCP11L2, CCN3, HSPA4L, NRXN3, MTAP, RCBTB2, ABHD2, EFR3B, SNAI2, FAM149A, RBBP9, SLC12A9, NEU4, FUT1, ARL2, GPNMB, ARHGAP24, ULBP1, SUN1, KRAS, ZSCAN5A, SLC2A6, NHSL2, COL26A1, MKNK2, FAM199X, PRKCE, LRRC37A3, STAG2, SLC2A12, SEC22B, ENHO, CNIH1, ZNF730, C2orf68, CLU, LAMC1, TNS3, BCAP31, MAPK1, SLC27A2, NDRG1, PLA2G4D, CXCL10, MXD1, PXN, RGL1, CLEC3B, CD24, SPTB, FAM120A, PLPPR2, ULK3, VWA2, LIPT1, H2BC11, BORCS8, VAMP3, RELN, DHRS2, PLPP2, SERPINE2, GPR143, SENP2, KALRN, SCARF1, DNAJB14, KIF3B, SLC25A45, S1PR3, NECTIN4, ALPK2, MRPS18B, ABI3, LRRC27, UBQLN1, OTUD7A

Column: 13046_2022_2384_MOESM2_ESM.xlsx-Table_S1-Supplementary_Table_1_List_of_primers
Caption: from cells using Trizol Reagent (Thermo Fisher Scientific), according to the manufacturer’s instructions and **1**  Additional file 2
Genes (16): IQCN, KLK3, AGR2, RGS1, YAP1, SNAI2, TMPRSS2, NDRG1, DHX9, KLK2, CREB5, GAPDH, CCND1, FN1, SEMA3F, MAOA
